Paper: PMC7550629
Source: Rummagene, which extracts columns of genes from supplementary tables. Genes are given as human symbols even where the study used another organism, and not in the table's order.

Column: fphar-11-581455.nxml--Channel; fphar-11-581455.nxml--TRP_Channel
Caption: of their intracellular trafficking to the plasma membrane or acting directly on channel gating (**Table 2**)  TRPs-small GTPases relationship in metastatic cancer hallmarksTRPC1TRPC5TRPC6TRPM4TRPM7TRPV4TRPM2TRPV2TRPM8
Genes (9): TRPC1, TRPC5, TRPC6, TRPM2, TRPM4, TRPM7, TRPM8, TRPV2, TRPV4
